Source: Rummagene, which extracts columns of genes from supplementary tables. Genes are given as human symbols even where the study used another organism, and not in the table's order.

Genes (23): GLRX, GLRX2, GLRX3, GLRX5, GPX1, GSR, LOX, LOXL1, LOXL2, LOXL3, MAP3K1, PRDX1, PRDX2, PRDX3, PRDX4, PRDX5, PRDX6, TXN, TXN2, TXNIP, TXNRD1, TXNRD2, UCP2
Column: DataSheet1.pdf-0-A

Genes (9): CAT, DUOX1, DUOX2, MPO, NOX1, NOX4, NOX5, SOD2, SOD3
Column: DataSheet1.pdf-2-Unnamed_0

Genes (7): ORAI1, ORAI2, STIM1, STIM2, TRPM7, TRPV1, TRPV6
Column: DataSheet1.pdf-27-Unnamed_0

Genes (18): ATP2B1, ATP2B2, ORAI1, ORAI2, ORAI3, SARAF, STIM1, STIM2, TRPA1, TRPC1, TRPC3, TRPC6, TRPM7, TRPM8, TRPV1, TRPV2, TRPV4, TRPV6
Column: DataSheet1.pdf-27-B

Genes (8): CAMK2B, CAMK2G, CAMKK1, CAMKK2, NTSR1, PLCD1, TMBIM4, UCP3
Column: DataSheet1.pdf-74-Unnamed_0

Paper: PMC12498015
